Paper: PMC11486925
Gene lists read by software from the paper's tables and supplementary files (Rummagene). Names were converted to human gene symbols, whatever the organism studied; row order is not kept.

Column: mmc4.pdf-10-CPT1C
Genes (20): FASN HADHA ACAD11 PPA1 ACAD9 ACSL4 PRKAG1 PRKAG2 FABP5 SCD PRKAA1 ACADVL CD36 CPT1A ACOT7 HMGCS1 ACSL3 PRKAA2 ACACA SREBF1

Column: mmc4.pdf-11-ACAA2
Genes (17): ACOX3 ACAD10 SLC27A5 ELOVL1 ACSL1 CROT CPT1B DECR1 ELOVL7 ACOT8 PRKAB2 ACAT1 DECR2 HMGCL ALDH2 MCTP1 MMUT

Column: mmc4.pdf-12-Unnamed_1
Genes (9): ELOVL5 ACOT12 FABP2 FABP4 LPL ELOVL2 ACSL5 FABP1 ACOT6

Column: mmc4.pdf-20-Unnamed_3
Genes (63): TGFBR2 SFRP2 PIN1 IRS1 IGFBP3 MTDH FZD7 WT1 RB1 EGF FLT1 YAP1 FHIT HRAS CCND1 BAX LEF1 E2F1 CDH1 RELN TLR4 CDKN2A RAC1 VEGFA MET PYCARD MSH3 ADAM17 TGFB1 OPCML CXCR4 BIRC2 SOCS3 CCND2 DLC1 TGFA TCF4 EGFR RHOA ITGB1 TERT FAS CDH13 PTGS2 NRAS BID KDR MYC RASSF1 CDKN1B BCL2L1 GADD45B CFLAR TNFRSF10B BIRC5 IGFBP1 AKT1 ANGPT2 RUNX3 TNFSF10 GSTP1 IGF2 CISH

Column: mmc4.pdf-21-Unnamed_12
Genes (24): SOX2 THY1 PROM1 VEGFA NANOG SNAI1 AFP VIM ABCF1 CTNNB1 CD44 POU5F1 ABCB1 ZEB1 ZEB2 STAT3 CDH1 ABCC2 BMI1 ANPEP LGR5 SNAI2 CDH2 YAP1
